Paper: PMC7487782
Source: Rummagene, which extracts columns of genes from supplementary tables. Genes are given as human symbols even where the study used another organism, and not in the table's order.

Column: main.nxml--Gene
Caption: (Applied Biosystems, Foster City, CA, EUA). The sequences of the primers are shown in **Table 1**  Sequences of primers used for qRT-PCRArginase-1B2MCCR2CD106/VCAMCD11cCD36CD54/ICAMCD86IDO-1MCP-1NFκB RelASTAT6TNFα
Genes (7): B2M CCL2 CCR2 CD36 CD86 IDO1 STAT6
